Paper: PMC5474732
Source: Rummagene, which extracts columns of genes from supplementary tables. Genes are given as human symbols even where the study used another organism, and not in the table's order.

Column: ncomms15805-s4.xlsx-SupplData3-Unnamed_4
Caption: Supplementary Data 3
Genes (13): C6orf89, CAPS, CPNE5, FUT5, GNG11, GNGT1, HCN4, KIAA1755, NDUFA11, NEO1, PPIL1, RANBP3, RGS6
